Gene lists read by software from the paper's tables and supplementary files (Rummagene). Names were converted to human gene symbols, whatever the organism studied; row order is not kept.

Genes (55): B4GALNT3 APLP2 CCDC80 BTBD19 ABCC1 CFI C10orf62 ASGR2 ATP1B3 CD320 CACNA2D4 CDCP1 ABLIM2 CFHR1 CD276 CARM1 BAAT AVEN C1S CEP41 ADCY7 CELA1 ANKRD2 ARL10 AHCYL2 CFH CBR1 AHCY ARAP1 ANXA13 C8B CHST3 CCBE1 ADH1B CAPN2 ADORA1 ARHGEF4 CFHR4 ARL4D CHRNB4 C3orf18 CFHR3 C10orf90 BNC1 CDA CD1A ATP6V0D2 BLOC1S4 LYLDT1 ADAT2 CCDC102A ADAM7 CASP8 CCL24 ANKRD7
Column: DataSheet2.pdf-4-Symbol

Genes (57): COL16A1 CYP2C9 DCLK1 HDAC10 FCGRT EPHX3 GOLGA8O DCAF4L1 CLIP4 GEMIN5 CYS1 EIF3D GLRX3 CRACR2A CHST6 FLNC CRB2 FGL1 CYP2C19 FBXO2 ECI2 FOLR2 EIF3B GLI2 EIF3H FGF11 CRTAC1 CORO2B FOXA2 ESPNL FMOD CPEB1 CYP2C18 FCN2 CLEC5A COMMD10 EYA4 CRYAB CSTA GNAL GFPT2 FCER1A CNN2 DHRS9 CLEC11A FCGR3B DGAT1 GLI1 GBGT1 CYP19A1 EVA1A FGA GSTP1 FAM78B CYP8B1 COL18A1 EEF1D
Column: DataSheet2.pdf-5-Symbol

Genes (57): LY6K MARCO HOXA3 LRRN4 PDCD4 PCDHA10 IMPDH1 IYD KLHL21 OSM NBL1 NRBP2 HTR7 MCTP1 ISLR IFI27L2 KLHL17 MAP4K4 MGMT PARVB L3MBTL3 PDE11A MEIOB LZTS2 MYBPC2 NEFM OBSL1 OXT KATNB1 LY6E MMADHC KIF6 IL18 IRS2 IRX6 LAMB1 PAX8 NPAS2 MATN3 MMP7 IFNE HSPD1 METTL8 NCKAP5L NOP56 MARS2 MRPS27 HHIPL2 MLLT11 IL6R HOXA11 HR IGFBP1 HSPA1B NKAIN4 HSPA1A NLRP1
Column: DataSheet2.pdf-6-Symbol

Genes (57): SBSN PKNOX2 PLP2 RPS27A S100A1 SAA1 SEMA7A PI15 RPL13A RASSF9 POU6F2 RPL18 RPS23 RPL18A PYGB RRP8 RPS9 PRSS3 RPS8 PSMD14 POU5F2 RRP12 PPP1R14B POU5F1B RPS24 SDCBP2 RPLP0 PLTP PPP4R4 RPL28 PID1 RPS3 SERPINA3 RPS2 RHBDF1 PLA2G2A RPS28 RPS5 PLA2G12B RPS18 PHACTR3 PRAM1 RPS19 PIP5KL1 PILRB S100A9 PLA2G4E RNF207 RPLP1 PTGIR RPL27 RAD51AP2 RNF169 RPL19 PTCD1 RAC2 RPL4
Column: DataSheet2.pdf-7-Symbol

Genes (57): TMEM179 TNFSF14 SLC18A2 SERPINE2 SPIN2A TBX18 SERPINH1 SLPI SLC6A20 SERPINF2 TCN1 TLR2 TBX15 THBS2 TM4SF19 TM4SF4 SIX5 SLAMF9 TP63 TNNT2 SIX1 SHANK1 SERPINA5 TFB2M SSTR5 TSHZ3 TBC1D2 SHH SQLE SRPX SULT1A1 SLC3A2 TAS1R2 TRIM29 TENM2 TFE3 SYT12 SLC25A3 TCIRG1 TMEM59L SLC39A13 SIGLEC12 TGFB1I1 SLC7A5 SYT13 SNRPE SLC38A5 TICAM1 SNAI1 TAF1D SRXN1 SERPINB4 SLC39A4 SPDYE4 TNNI1 TIGD6 SLC11A1
Column: DataSheet2.pdf-8-Symbol

Genes (21): VENTX UST WT1 ZSCAN12 ZYX VCX3B WDFY2 TUBA1C ZNF692 ZNF20 UBTD1 UCN2 ZFP92 UGT3A1 WNT3 ZDHHC12 ZFYVE27 UCHL3 TUBA3E UNC45A VSTM1
Column: DataSheet2.pdf-9-Symbol

Genes (304): PLA2G12B TICAM1 SBSN GLI2 PILRB RASSF9 ZFP92 ESPNL ATP6V0D2 SIX1 SHH SHANK1 HSPA1B RPL13A SAA1 EYA4 CD1A ZYX IYD EPHX3 RAD51AP2 CELA1 CD320 KATNB1 RPS28 ABCC1 PPP1R14B LY6K POU5F1B FMOD SPIN2A RPLP0 TGFB1I1 IFNE NBL1 METTL8 ZDHHC12 KIF6 SLC6A20 CHST6 TCN1 SDCBP2 ZSCAN12 CPEB1 TAF1D DGAT1 TNNI1 WT1 MGMT SLC3A2 IL18 CFHR4 CAPN2 CYP2C19 IFI27L2 MAP4K4 CRACR2A FAM78B HOXA11 SERPINF2 TMEM59L HHIPL2 CFI PPP4R4 FLNC PTGIR MYBPC2 ZNF20 THBS2 PSMD14 MEIOB CCL24 AVEN TUBA1C FOXA2 SLC39A13 CFHR3 CACNA2D4 BNC1 ECI2 L3MBTL3 CD276 SIGLEC12 FGA CCBE1 RPS19 CLEC5A PDCD4 GBGT1 LAMB1 GLRX3 CRTAC1 ARAP1 RPL19 RPS5 SLC38A5 ADORA1 RPL28 CRB2 TUBA3E CEP41 NCKAP5L PRAM1 ANKRD7 SSTR5 PHACTR3 CYP2C18 IRS2 SLC39A4 RHBDF1 GFPT2 IGFBP1 TCIRG1 SIX5 CFH EEF1D TBX15 RPS3 FGL1 SNRPE EIF3D GSTP1 PDE11A TFB2M CSTA BTBD19 TMEM179 VENTX NOP56 SLAMF9 B4GALNT3 SQLE SYT13 WDFY2 HSPA1A MRPS27 SYT12 LY6E CNN2 FCER1A CCDC80 PLTP LZTS2 SERPINE2 ASGR2 RPS2 SLC18A2 MMADHC TM4SF19 PTCD1 UCHL3 HDAC10 BAAT C3orf18 PRSS3 KLHL17 RPS23 RPL18 RPS27A TP63 UCN2 CYP8B1 MMP7 CORO2B ABLIM2 CYS1 COL18A1 CFHR1 PIP5KL1 PLA2G2A UGT3A1 GLI1 UNC45A CARM1 SERPINA3 CHST3 CBR1 SLC25A3 CHRNB4 TBC1D2 KLHL21 CYP19A1 CYP2C9 CLIP4 IRX6 POU5F2 ANXA13 NKAIN4 GEMIN5 ADCY7 EVA1A UST OBSL1 FGF11 RPL18A SNAI1 ANKRD2 CLEC11A NRBP2 CASP8 FCGRT RNF169 MARCO CCDC102A ZNF692 SLPI RPS8 NEFM CRYAB TLR2 PYGB TBX18 HOXA3 HR IL6R ZFYVE27 RPS18 SERPINB4 LYLDT1 TIGD6 CDA RPL4 VCX3B TENM2 PCDHA10 EIF3B COL16A1 ISLR RPL27 FCGR3B RAC2 S100A1 ATP1B3 ADAM7 PI15 WNT3 HTR7 S100A9 FCN2 RRP12 PAX8 TAS1R2 SERPINA5 BLOC1S4 FOLR2 DCAF4L1 TNNT2 TRIM29 SRPX RPLP1 RRP8 SULT1A1 MLLT11 C8B FBXO2 ADAT2 PID1 COMMD10 APLP2 NLRP1 DCLK1 ARHGEF4 HSPD1 UBTD1 C10orf90 ARL4D GNAL TM4SF4 DHRS9 SERPINH1 NPAS2 PARVB MCTP1 OSM SEMA7A TNFSF14 C10orf62 SLC11A1 PLP2 GOLGA8O EIF3H TSHZ3 AHCYL2 SRXN1 ADH1B VSTM1 MARS2 C1S RPS24 CDCP1 AHCY IMPDH1 TFE3 ARL10 POU6F2 SLC7A5 PLA2G4E OXT MATN3 RPS9 PKNOX2 RNF207 LRRN4 SPDYE4
Column: Table1.xlsx-S5-Supplementary_Table_S5_Details_of_304_immunosuppression-related_genes_ISRGs

Paper: PMC12328289
